Paper: PMC9394240
Gene lists read by software from the paper's tables and supplementary files (Rummagene). Names were converted to human gene symbols, whatever the organism studied; row order is not kept.

Column: MOL2-16-2920-s005.xlsx-Sheet1-Table_S1_Statistics_test_methods_of_mutli-omics_profiling
Caption: chromatin conformation, transcriptomics and proteomics revealed 110 dysregulated genes in ibrutinib‐resistant CLL cells (Fig. **S1**)  Table S1. Statistics test methods of mutli‐omics profiling and integrated results of chromatin conformation, transcriptomics and proteomics  Click here for additional data file
Genes (110): CDK6, FCRLA, EBI3, IRF2BPL, FLNB, RAB27A, HLA-DQA1, PYGL, NUCB2, ST6GAL1, POR, ALCAM, TCEAL4, GNPDA1, STXBP1, MAN2A1, FAM3C, BCAT1, MTAP, HNRNPLL, RGS14, RASA1, GIMAP6, SELL, RAB11FIP1, CLIP2, CXCR4, ITGB3, SERPINB1, LSR, GIMAP5, OAS3, TNFRSF8, SERPINB9, VIM, MAPKAPK2, CFLAR, LGMN, CA8, CKAP4, KIF13B, SWAP70, TTYH3, CCL5, PTPN6, IL16, IRF8, CKAP2L, SAMSN1, GPD2, ITGAL, LMNA, PPM1L, ATP2B1, THEMIS2, TRIP6, ABCC4, SLC44A2, ALDH1A1, MALT1, SRC, AK4, GLG1, PLEKHF2, IGF2BP3, HK1, HTATIP2, FUNDC2, GGT1, PARP14, CCL22, IQGAP2, HLA-DMB, ATP6V1C1, CPNE2, MYO1E, IFNGR1, SRI, PAK1, MX1, NCF2, AASS, TMX4, CLGN, SERPINB6, GIMAP8, IRAG2, HIP1, BCAS1, DOK3, POU2F2, FLOT2, PHF6, GNG2, BLNK, NAMPT, ERICH3, SLC2A5, FGR, WDFY1, GALNT1, ARHGAP18, PILRA, FFAR2, INF2, STK17B, GCA, PPP3CA, MYH10, DDHD1
